Paper: PMC9906673 (part 2 of 4)
Source: Rummagene, which extracts columns of genes from supplementary tables. Genes are given as human symbols even where the study used another organism, and not in the table's order.

Column: BLOODA_ADV-2022-008445-mmc1.xlsx-206-Day_0_vs_Day2
Caption: Supplemental File 1
Genes (234): ABCA3, ACD, ACYP1, ADAP2, ADGRE3, ADGRG3, AEN, AGFG2, AKAP12, ALAS2, ALKBH1, AMPD3, ANAPC11, ANXA3, APOBEC3A, ARL6, ATF3, ATP10D, BACE2, BCOR, BMF, BMX, BRD3OS, BTNL8, C1orf74, C3orf18, CA4, CA8, CACNA1E, CACNG8, CAMKK1, CAMP, CCDC112, CCNA1, CCNJL, CCR3, CD200R1, CD24, CEACAM1, CEACAM3, CEACAM6, CEACAM8, CEP170, CEP89, CFAP20, CHI3L1, CHIT1, CHRNB1, CITED2, CLC, CLCN3, CLDN20, CMTM2, CMTM4, CNTNAP3, CP, CPA3, CRIP1, CRISP3, CTSG, CXCL6, CXCL8, CXCR1, CXCR2, CYB5A, CYP4F3, DAPK2, DDI2, DEFA4, DISP1, DMTN, DNASE1, DUSP5, DYNLL1, ENO4, ENPP3, EPAS1, EPB42, EPHB1, ETV5, FAM114A1, FAM20C, FAM43A, FBXL19, FBXL8, FCER1A, FCGR3B, FFAR2, FHOD1, FOS, GATA2, GCSAML, GDF11, GORAB, H1-2, H2AC6, HBA1, HBA2, HBB, HBD, HDC, HOMER3, HRH4, HSH2D, HSPA1A, IFITM2, IL1R2, IL33R, IL4, IL5RA, ISG20, ITGA3, ITGB8, JUN, KBTBD11, KCNA6, KCNJ15, KCNK13, KDM7A, KLF4, KLF6, KRT23, KY, LACC1, LAGE3, LAIR1, LCN2, LGALSL, LHFPL2, LRG1, LRTOMT, LTB, LTF, LYPD8, MAF, MANSC1, MB21D2, MERTK, MGAM, MGAM2, MGAT3, MICAL2, MITF, MME, MMP25, MMP8, MMP9, MS4A2, MS4A3, MTNAP1, MXD1, MYB, MYCL, NAMPT, NAV1, NDFIP2, NFATC2, NTRK1, OBI1, OSGEP, P3H4, PDE6D, PGLYRP1, PHAF1, PHF13, PIM2, PLS1, PPARGC1B, PRDX2, PRIMPOL, PTGER3, PTPRO, RAB3D, RAPH1, RBBP9, RFX1, RGCC, RHEX, RIPOR3, RMDN2, RNF135, ROPN1L, RREB1, SBSPON, SELPLG, SERPINI1, SERTAD1, SLC23A2, SLC24A3, SLC27A2, SLC27A4, SLC29A3, SLC38A5, SLC40A1, SLC46A2, SLC4A1, SLC7A1, SLPI, SNCA, SOCS2, SOD2, SOWAHD, SPATA2L, SPRED1, SPTB, SRGAP1, ST3GAL6, ST6GAL1, ST8SIA1, STK38L, STX6, TAL1, TBC1D2, TBL2, TCN1, TGM3, THEMIS, TMCC2, TMEM182, TNFAIP6, TNFRSF10C, TOB2, TRIT1, TRPM6, TUBA4B, UBALD2, UGT2B11, WBP1L, ZCCHC24, ZNF404, ZNF608, ZNF629, ZNF721, ZSWIM4

Column: BLOODA_ADV-2022-008445-mmc1.xlsx-206-Day_0_vs_Day7
Caption: Supplemental File 1
Genes (697): ABCA1, ABCA3, ABCB6, ABCD2, ACD, ACKR2, ACKR4, ACOT7, ACSL3, ACTR1B, ACVR1B, ACYP1, ADAM9, ADAP2, ADGRE2, ADGRE3, ADGRG3, AGBL2, AGFG1, AGFG2, AGMAT, AHCTF1, AKAP12, ALAS2, ALKBH1, ANAPC10, ANAPC11, ANKRD39, ANXA3, AP1G1, APBA3, APBB2, APC2, ARCN1, AREL1, ARFGEF2, ARFIP1, ARHGAP35, ARHGEF19, ARL13A, ARL4A, ARL6, ARMCX2, ARRDC3, ASF1B, ASPH, ATAD2, ATAD2B, ATF3, ATG4C, ATOSB, ATP10D, ATP13A3, ATP2A2, ATP2B1, ATP6V1C2, B3GALNT1, BACE2, BBLN, BCOR, BIRC5, BLVRB, BMAL1, BMX, BOD1L1, BOP1, BRAF, BRD3OS, BRICD5, BTBD2, BTBD8, BTNL8, C10orf143, C1orf74, C21orf58, C22orf15, C3orf18, CA4, CA8, CACNA1E, CACNG8, CALB1, CAMKK1, CAMP, CARD6, CAVIN1, CBX4, CCDC43, CCDC61, CCL2, CCNA1, CCNF, CCNJL, CCR2, CCR3, CCSER1, CD180, CD1D, CD200R1, CD200R1L, CD24, CD27, CD300E, CD58, CDC45, CDCP1, CDS1, CEACAM1, CEACAM3, CEACAM6, CEACAM8, CEMP1, CENPF, CEP170, CEP41, CEP89, CFAP20, CHAMP1, CHD1, CHD8, CHI3L1, CHIT1, CHKA, CLC, CLCN2, CLCN3, CLCN6, CLDN20, CLEC5A, CLMB, CLPP, CMTM2, CNOT6L, CNTD1, CNTNAP3, COA7, COQ8B, CORO1B, COX20, COXFA4L3, CP, CPA3, CPLANE2, CRACDL, CRIP1, CRISP3, CRK, CTNND1, CTPS1, CTSG, CTSL, CTU1, CUL3, CWC22, CXCR1, CXCR2, CXXC5, CYB5A, CYP11A1, CYP4F3, CYP51A1, DAPK2, DBR1, DCTN6, DDI2, DDX21, DEFA4, DENND4A, DENND5B, DHX15, DHX35, DHX36, DISP1, DNAJA3, DNAJC2, DNAJC7, DNASE1, DNMBP, DOK3, DSE, DUSP6, DYNC1LI2, DYNLL1, E2F3, E2F6, EAF1, EBLN2, EDNRB, EEA1, EHD4, EIPR1, ELF4, ELK3, EML4, EMP1, ENPP3, EPB42, ERGIC2, ERMN, ETFBKMT, ETV5, EXD3, FAM185A, FAM20C, FAM234B, FAM91A1, FAR1, FASTKD2, FAU, FBP1, FBXL14, FBXL19, FBXL8, FBXO48, FCER1A, FCGR3B, FHDC1, FHOD1, FICD, FILIP1L, FKBP4, FLI1, FLVCR2, FMO4, FNBP4, FNDC7, FNIP1, FNIP2, FOS, FOSB, FUT7, G2E3, GALK1, GAMT, GAN, GAS2L3, GATA1, GATA2, GCSAML, GDF11, GDPD1, GFOD2, GK3, GNL3, GOLGA7B, GORAB, GP9, GPR84, GSDMD, GTPBP4, H1-10, H1-2, H2AC6, HBA1, HBA2, HBB, HCCS, HDAC5, HDAC9, HDC, HEATR1, HES1, HIKESHI, HIVEP1, HMGCS1, HMGXB3, HMGXB4, HMMR, HMOX1, HOMER3, HRH4, HS3ST1, HSDL2, HSPA1A, HSPA5, HTR2B, ICMT, IFNAR2, IFNGR1, IFNGR2, IGIP, IGSF8, IKZF2, IKZF4, IL10, IL33R, IL4, IL5RA, INSIG1, IPPK, IQSEC1, IRAK2, IRF9, ITGA3, ITGA5, ITGB8, IWS1, JARID2, JPT1, JUN, KCNA6, KCNJ13, KCNJ15, KCNK13, KDM3B, KIF18B, KIF20B, KLC3, KLF16, KLF4, KLF6, KLHL2, KLHL5, KMT2C, KRABD2, KRT23, LACC1, LAGE3, LAIR1, LANCL2, LARS1, LAT, LCK, LCN2, LDAH, LDLR, LGMN, LHFPL2, LIMA1, LIN37, LIPE, LMAN2L, LONRF1, LONRF3, LPCAT4, LRFN3, LRRC20, LTB, LTC4S, LTF, LTV1, LUC7L2, LY9, MACO1, MAK16, MANSC1, MAP1S, MAP3K2, MAP4K3, MAPK6, MARCKSL1, MED1, MED8, MERTK, METTL16, MFAP1, MGAM, MGAT3, MGMT, MICAL2, MIOS, MMACHC, MME, MMP25, MMP8, MMP9, MN1, MPST, MRPL41, MS4A2, MS4A3, MSC, MSH2, MSMO1, MSRB1, MT1E, MT1X, MT2A, MTMR10, MZF1, NAA25, NAT1, NAV1, NCOA5, NCR3LG1, NDUFAF5, NECTIN4, NEMF, NHSL2, NLGN3, NMT2, NR3C1, NRIP1, NSMAF, NSMCE1, NTHL1, NTRK1, NUBP1, NUP98, OBI1, OPRL1, OSGEP, P2RY1, P3H4, PAIP2B, PAK1IP1, PAQR8, PARD6A, PARP10, PCLAF, PDE6D, PEMT, PER2, PGLYRP1, PGM2L1, PHAF1, PHLDA1, PI4K2A, PIAS1, PIK3CG, PIP5K1A, PITPNA, PLA2G6, PLGRKT, PLPP3, PLS1, PNP, POLD1, POLD4, POLR1C, POLR2B, POU2AF1, PPARG, PPIF, PPP1R15A, PPP1R16B, PPP1R3F, PPP2R2A, PPP4R3B, PRDX2, PRG2, PRIMPOL, PROCA1, PROSER1, PRPF3, PRR5L, PRSS3, PRXL2B, PSMD12, PSME4, PTBP2, PTGER3, PTPN7, PTPRCAP, PTPRE, PTRH2, PTX3, PXK, QRSL1, RAB12, RAB33A, RABL3, RACGAP1, RAD52, RANBP2, RAPH1, RARS1, RASSF7, RB1CC1, RBBP9, RBM14, RBPJ, RCL1, RCOR1, RCSD1, RDM1, RDX, REX1BD, RFX1, RGCC, RGL1, RHEX, RIDA, RIPK1, RIPOR1, RLIM, RNF170, ROMO1, ROPN1L, RPP40, RPRD1B, RPS28, RRAS, RREB1, RRM2, RTL5, RUSC2, RUVBL2, RYBP, S1PR3, SAC3D1, SBSPON, SC5D, SCD, SCML1, SDC2, SDC4, SDHAF3, SDS, SEH1L, SERPINB8, SERPINE1, SERPINI1, SFPQ, SGK1, SH3BP2, SIRPG, SIRT5, SKI, SKIL, SLA, SLC16A6, SLC20A1, SLC23A2, SLC25A19, SLC25A42, SLC25A44, SLC27A2, SLC27A4, SLC29A3, SLC33A2, SLC37A4, SLC38A10, SLC38A5, SLC40A1, SLC43A3, SLC46A2, SLC4A1, SLC52A2, SLC5A3, SLC7A1, SLC7A8, SLPI, SMAD6, SMAD7, SMARCAL1, SMIM14, SMIM15, SMKR1, SMURF1, SNX9, SOCS2, SOCS6, SPAG9, SPATA33, SPRED1, SPRED2, SPSB2, SQLE, SRC, SREK1, SRGAP1, SSNA1, ST6GAL1, ST8SIA1, STARD4, STK38L, STMN1, STX1A, STX6, SUPT6H, SV2C, SWAP70, SYN1, SYNJ1, TAGAP, TAL1, TANK, TASL, TASOR2, TBC1D10C, TBC1D23, TBK1, TBL2, TCERG1, TCN1, TDRKH, TEX101, TEX22, TFB1M, TFEB, TGFBR1, TGIF2, TGM3, THAP11, THAP8, THEM6, THEMIS, THOC1, THSD7A, THUMPD2, THUMPD3, TK1, TLE3, TLR1, TLR8, TMC6, TMCC2, TMCC3, TMEM129, TMEM139, TMEM182, TMEM184C, TMEM250, TMEM51, TMEM52B, TMOD2, TNFRSF10C, TNFRSF10D, TNFRSF12A, TNFSF14, TNFSF8, TOB2, TOP1, TPCN2, TPRN, TRIB1, TRIM13, TRIM17, TRIM34, TRMT5, TRMT6, TROAP, TRPM6, TSG101, TSR3, TST, TSTD1, TTI2, TTLL1, TTLL12, TTLL7, TUBB6, TXLNB, TXNRD1, UBAP1, UBE3A, UBR3, UGT2B11, UHRF1, USP16, USP24, USP42, USP47, USP8, USPL1, UTP11, UTP15, VDR, VILL, WBP1L, WDR75, WRN, WWTR1, YIPF5, YY1AP1, ZBTB12, ZCCHC24, ZEB2, ZER1, ZMIZ1, ZNF100, ZNF143, ZNF157, ZNF248, ZNF292, ZNF296, ZNF3, ZNF322, ZNF383, ZNF404, ZNF546, ZNF585B, ZNF608, ZNF609, ZNF629, ZNF71, ZNF780B, ZNF831, ZNF888, ZSCAN12, ZSCAN16, ZSCAN26, ZSWIM4, ZSWIM9, ZUP1, ZWINT

Column: BLOODA_ADV-2022-008445-mmc1.xlsx-206-Day_2_vs_Day7
Caption: Supplemental File 1
Genes (39): CCL2, CCNH, CXCR1, DUSP6, ELL2, FFAR2, FPR2, GAS2L3, ING1, INSIG1, IRAK2, MAPK6, NAB2, NRIP3, PHLDA1, PNP, PNPLA8, PPIF, PTX3, RABGEF1, RANBP2, SC5D, SDC2, SDC4, SERTAD1, SLA, SPRED2, SQLE, STARD4, STX1A, THBD, TMCC3, TNFRSF10D, TNFRSF12A, TOP1, TRMT6, UAP1, UBAP1, ZBTB43

Column: BLOODA_ADV-2022-008445-mmc1.xlsx-208-Day_0_vs_Day2
Caption: Supplemental File 1
Genes (454): ABLIM1, ACOT9, ACP2, ACP6, ACSL6, ADA2, ADAMTS5, ADAP2, ADAR, ADCY3, ADGRE3, ADGRG3, ADPRH, ADPRS, AFF2, AGPAT3, AGRN, AIM2, AKAP12, ALPL, ANKRD18A, ANKRD22, ANLN, ANO7, ANXA3, ANXA9, APOBEC3A, APOL1, APOL3, APOL4, APOL6, AQP3, ARFGEF3, ARG1, ASPHD2, ATF3, ATF5, ATP10A, ATP13A1, AZU1, B2M, BACE2, BATF2, BATF3, BAZ1A, BCAR3, BCL11B, BCL2L15, BDH1, BEX1, BLNK, BLVRA, BMAL2, BMX, BPI, BRIP1, BST2, BUB1B, C2, C21orf58, CA11, CA4, CA8, CACNG8, CALHM6, CALR, CAMK2D, CAMP, CARD6, CARHSP1, CASP1, CASP7, CBR1, CCL2, CCNA2, CCNB2, CCR3, CCR6, CD200R1, CD24, CD274, CD28, CD2AP, CD300A, CD300E, CD38, CD40, CDCA5, CDCA7L, CDK18, CEACAM1, CEACAM19, CEACAM3, CEACAM6, CEACAM8, CFB, CHEK1, CHI3L1, CHIT1, CHMP5, CIMAP1B, CIT, CLC, CLEC17A, CLMB, CMPK2, CMTM2, CMTR1, CNDP2, CNP, CNTNAP3, COA3, COL17A1, CPA3, CRISP3, CSNK1A1L, CTSG, CTSL, CUL1, CXCL1, CXCL10, CXCL11, CXCR1, CXCR2, CYP4F3, DAPK2, DAPP1, DDX60, DDX60L, DEFA4, DEPDC1, DHX58, DNAH10, DNAJA1, DOCK7, DTX3L, DUSP6, DZIP1L, EIF2AK2, ELANE, ELMO2, ENPP2, ENPP3, EPB41L5, EPB42, EPSTI1, ERG, ERI1, ERICH3, ETV7, F3, FAM20A, FAM20C, FANCL, FBXO6, FCER1A, FCGR1A, FCGR3B, FFAR2, FGL2, FLT1, FOS, FPR2, GALNT14, GAS6, GATA2, GBP1, GBP2, GBP4, GBP5, GCH1, GCNT4, GCSAML, GFOD2, GIMAP4, GPC2, GPR146, GPR161, GPRASP3, GTPBP2, HBA1, HBB, HCK, HDC, HEG1, HELZ2, HERC5, HERC6, HJURP, HLF, HPGDS, HRH4, HSH2D, HSPA6, IDO1, IDO2, IFI16, IFI27, IFI30, IFI35, IFI44, IFI44L, IFI6, IFIH1, IFIT1, IFIT2, IFIT3, IFITM1, IFITM3, IGF2BP3, IL15, IL15RA, IL1R1, IL1RN, IL33R, IL4, IL4I1, INHBA, IRF2, IRF7, ISG15, ISG20, ITGA9, ITGAE, ITGB8, JAK2, JUN, KDM1B, KIAA1958, KIF20A, KIF2C, KIT, KLF4, KLF5, KLF6, KLHDC7B, KMO, KPTN, KRT23, KY, LAMP3, LAP3, LCN2, LGALS3BP, LGALS9, LGALSL, LHFPL2, LILRB4, LONRF1, LRRCC1, LRRN1, LTF, LY6E, LYPD8, MACF1, MARCKS, MEGF6, MGAT3, MIIP, MKI67, MLKL, MME, MMP8, MMP9, MOB3C, MOV10, MPO, MS4A2, MS4A3, MS4A4A, MSRB3, MTHFD2, MTURN, MX1, MX2, MYB, MYD88, MYOF, NAGK, NAPA, NCAPH2, NCF1, NECAB2, NEXN, NHSL1, NMI, NPC2, NT5C3A, OAS1, OAS2, OAS3, OASL, OLR1, ORC1, ORM1, OTOF, P2RX4, P2RX7, PARP11, PARP12, PARP14, PARP9, PATJ, PATL1, PCLAF, PCOLCE2, PDCD1LG2, PGAP1, PGLYRP1, PHF11, PHLDA1, PI3, PIK3AP1, PIM1, PLAAT4, PLAC8, PLCH1, PLEKHO1, PLPP3, PML, PNPT1, POLE2, POLQ, PRDM5, PRELID1, PRRT4, PSEN2, PSMA4, PSMB8, PSMB9, PSME1, PSME2, PTGER3, PTPRO, RAB10, RBCK1, RFX8, RGL1, RHEX, RIGI, RIN2, RNASE3, RNF213, RRM2, RSAD2, RTCB, RUFY4, SAMD4A, SAMD9, SAMD9L, SCARB2, SCIMP, SCML1, SDC3, SECTM1, SEPTIN4, SERPINB9, SERPING1, SFXN1, SHB, SHFL, SHISA5, SIGLEC1, SIGLEC16, SIRPD, SLAMF7, SLC12A8, SLC16A4, SLC25A25, SLC27A2, SLC27A3, SLC2A5, SLC31A2, SLC45A3, SLC6A12, SLPI, SMCHD1, SMIM24, SP100, SP110, SPATS2L, SPTLC2, SQLE, SQOR, SRC, SRGAP2, SSB, ST3GAL5, STAB2, STAC3, STAT1, STAT2, SV2A, SVIP, TAL1, TAP1, TAP2, TCN1, TCN2, TDRD7, TFF3, TGM2, THBS4, THSD7A, TLCD4, TLR2, TMCC2, TMEM106A, TMEM123, TMEM268, TMEM272, TNFRSF19, TNFSF10, TNS1, TOP2A, TOR1B, TP53INP1, TPMT, TRAFD1, TRIM10, TRIM14, TRIM21, TRIM22, TRIM5, TRMT6, TRPM6, TSPAN18, TTC21A, TTK, TYMP, UBA7, UBE2L6, UGT2B11, UNC93B1, USP18, VAMP5, VRK2, VSIG1, WARS1, WDFY1, WSB1, XAF1, XRN1, ZBP1, ZDHHC15, ZEB1, ZNF540, ZNF608, ZNF684, ZNF726, ZNF793, ZNF891, ZNFX1, ZNG1B

Column: BLOODA_ADV-2022-008445-mmc1.xlsx-208-Day_2_vs_Day7
Caption: Supplemental File 1
Genes (855): ABCA13, ABCD2, ABLIM1, ACOT9, ACP2, ACP6, ACSL6, ADA2, ADAM22, ADAP2, ADAR, ADCY3, ADGRE3, ADGRG3, ADPRH, ADPRS, AFF2, AGFG2, AGPAT3, AGRN, AIM2, AKAP12, ALDH5A1, ALPL, AMPD3, ANKRD18A, ANKRD22, ANLN, ANO5, ANO7, ANO9, ANXA3, ANXA9, AP1AR, APOBEC3A, APOL1, APOL3, APOL4, APOL6, AQP3, ARFGEF3, ARG1, ARHGAP17, ARL10, ARL13A, ARNT2, ARSB, ASF1B, ASPHD2, ASPM, ATF3, ATF5, ATG3, ATOSB, ATP13A1, ATP1B3, ATP2C2, ATP8B2, AURKB, AZU1, B2M, BACE2, BATF2, BATF3, BCL11B, BCL2L15, BDH1, BEX1, BEX2, BIRC5, BLNK, BLVRA, BMX, BPI, BRCA1, BRIP1, BST2, BUB1, BUB1B, C1QA, C1QB, C1QTNF6, C1orf162, C2, C21orf58, C2orf92, C4orf33, C5, CA11, CA4, CA8, CACNG8, CALHM6, CALR, CAMK2D, CAMK4, CAMP, CARD6, CARHSP1, CARMIL2, CASP1, CASP7, CASS4, CBR1, CBX7, CCDC125, CCDC150, CCDC34, CCL2, CCNA2, CCNB1, CCNB2, CCNE2, CCNF, CCNJL, CCR1, CCR3, CCR6, CCRL2, CD177, CD200R1, CD24, CD27, CD274, CD28, CD2AP, CD300E, CD38, CD40, CD59, CD74, CDC20, CDC25A, CDC25C, CDC45, CDC6, CDCA2, CDCA3, CDCA5, CDCA7, CDCA7L, CDCA8, CDK1, CDK18, CDNF, CDT1, CEACAM1, CEACAM19, CEACAM3, CEACAM6, CEACAM8, CEBPE, CENPF, CENPL, CENPM, CENPU, CFAP36, CFB, CGAS, CHAF1B, CHD7, CHEK1, CHI3L1, CHIT1, CHMP5, CIMAP1B, CIT, CKAP2L, CLC, CLCN2, CLEC17A, CLMB, CLSPN, CLTCL1, CMPK2, CMTM2, CMTR1, CNDP2, CNIH4, CNP, CNTNAP3, COL17A1, COL23A1, CPA3, CR1L, CREG1, CRISP2, CRISP3, CSGALNACT1, CSNK1A1L, CTSB, CTSF, CTSG, CTSL, CTSS, CUL1, CXCL1, CXCL10, CXCL11, CXCL9, CXCR1, CXCR2, CXCR5, CYP4F12, CYP4F3, CYRIA, CYYR1, DAAM2, DACH1, DAPK2, DAPP1, DDX60, DDX60L, DEFA4, DENND2B, DENND5A, DEPDC1, DEPDC1B, DHCR7, DHFR, DHX58, DLGAP5, DMC1, DNAH10, DNAJA1, DNM1, DOCK7, DOK4, DPH5, DPP4, DRAM1, DSE, DTL, DTX3L, DUSP16, DUSP3, DUSP6, DYNC2I2, DZIP1L, E2F1, E2F7, E2F8, ECHDC2, EDAR, EEIG1, EFHC2, EIF2AK2, ELANE, ELMO2, ENO2, ENOSF1, ENPP2, ENPP3, EPB41L3, EPB41L5, EPSTI1, EPX, ERG, ERI1, ERICH3, ERMN, ERP44, ESCO2, ESPL1, ETV7, EXO1, EXT1, F3, FAM133B, FAM161A, FAM171A1, FAM184A, FAM20A, FAM241A, FANCD2, FANCI, FANCL, FBLN5, FBLN7, FBXO24, FBXO43, FBXO6, FCER1A, FCGR1A, FCGR2A, FCGR3B, FCRLB, FFAR2, FGD2, FGL2, FICD, FLVCR2, FMNL2, FOS, FOXM1, FPR2, FXYD7, GADD45A, GALNT14, GAS6, GATA2, GBP1, GBP2, GBP4, GBP5, GCH1, GCNT4, GCSAML, GDAP1, GFOD2, GGH, GIMAP4, GIMAP6, GIMAP8, GINS1, GINS2, GINS4, GMPR, GNB4, GNS, GPC2, GPR161, GPRASP3, GPSM2, GPX7, GRIK5, GRIN3A, GTSE1, HASPIN, HBA1, HBB, HBD, HCCS, HCK, HDC, HEG1, HELLS, HELZ2, HERC5, HERC6, HJURP, HLA-DMA, HLA-DPA1, HLA-DRA, HLF, HMMR, HPCAL4, HPSE, HRH4, HROB, HSH2D, HSPA4L, HSPA6, HTRA3, HYAL3, ICA1, IDH1, IDO1, IDO2, IFI16, IFI27, IFI30, IFI35, IFI44, IFI44L, IFI6, IFIH1, IFIT1, IFIT2, IFIT3, IFITM1, IFITM3, IFNGR2, IGF2BP3, IGSF6, IL15, IL15RA, IL1R1, IL1R2, IL1RN, IL24, IL27, IL31RA, IL33R, IL4, IL4I1, IMMP1L, INHBA, INPP4B, IQGAP3, IRF2, IRF7, IRF9, IRGM, ISG15, ISG20, ITGA9, ITGAE, ITGB8, ITM2C, JAK2, JUN, KARS1, KAZN, KBTBD6, KCNJ10, KCNK5, KCNMB1, KDM1B, KIAA1958, KIF11, KIF14, KIF15, KIF18A, KIF18B, KIF20A, KIF2C, KIF3C, KIF4A, KIFC1, KIT, KLF4, KLF5, KLF6, KLHDC7B, KMO, KRT23, KY, LACTB, LAMP3, LAP3, LCN2, LGALS3BP, LGALS9, LGALSL, LHFPL2, LILRA1, LILRB1, LILRB4, LIPE, LMNB1, LONRF1, LPO, LRRC25, LRRCC1, LRRN1, LTB, LTF, LY6E, LYN, LYPD8, M1AP, MACF1, MAD2L1, MANSC1, MARCHF1, MARCKS, MBOAT2, MC1R, MCF2L2, MCM10, MCM2, MCM4, MED12L, MEFV, MEGF6, MELK, METRN, MFHAS1, MGAT3, MKI67, MLKL, MME, MMP8, MMP9, MND1, MOB1A, MOB3C, MOV10, MPO, MPZL2, MS4A2, MS4A3, MS4A4A, MSR1, MSRB3, MTHFD2, MTHFR, MTSS1, MTURN, MUSTN1, MX1, MX2, MYB, MYBL2, MYD88, MYL11, MYOF, N4BP1, NAGK, NANS, NAPA, NAV2, NCAPG, NCAPH, NCAPH2, NCF1, NECAB2, NECTIN1, NEFM, NEIL3, NEK2, NELL2, NETO2, NEXN, NFIX, NGFR, NHSL1, NLRP3, NMI, NOCT, NPC2, NPR2, NR3C2, NRIP1, NSUN7, NT5C3A, NT5E, NUB1, NUCB2, NUF2, NUSAP1, OAS1, OAS2, OAS3, OASL, OAZ3, OCIAD2, OLFM4, OLR1, OR6K3, OR6N1, ORC1, ORC6, ORM1, OTOF, P2RX4, P2RX7, P2RY13, PARM1, PARP11, PARP12, PARP14, PARP9, PATJ, PATL1, PCBP3, PCLAF, PCOLCE2, PDCD1LG2, PDIA3, PGAP1, PGLYRP1, PGM2L1, PHACTR3, PHF11, PHKA1, PHLDA1, PI3, PI4K2B, PIK3AP1, PIK3C2B, PKN3, PKP2, PLAC8, PLAU, PLCH1, PLEKHO1, PLK4, PLPP3, PLS1, PLSCR1, PLSCR4, PML, PNPT1, POLE2, POLQ, POMP, PPFIA4, PPIL6, PPM1H, PRC1, PRDM5, PRELID1, PRKCE, PRRT4, PRSS53, PRTN3, PSEN2, PSMA4, PSMA6, PSMB8, PSMB9, PSME1, PSME2, PSTPIP2, PTGER3, PTPRO, PVRIG, PXMP2, RAB10, RAB12, RAB13, RAB20, RAB24, RAB39A, RAB8A, RACGAP1, RAD51, RAD51AP1, RAD54L, RASGRP3, RBBP8, RBCK1, RECQL4, RFX8, RGL1, RGL4, RGMB, RIC1, RIGI, RILP, RIN2, RIPK2, RNASE3, RNF213, ROPN1L, RPS6KC1, RRM2, RSAD2, RTCB, RTP4, RUFY3, RUFY4, S100P, SAMD4A, SAMD9, SAMD9L, SAT1, SBF2, SCARB2, SCD, SCIMP, SCML1, SDC3, SECTM1, SEMA6C, SEPTIN4, SERPINA1, SERPINB9, SERPING1, SFMBT2, SFXN1, SH2B3, SHCBP1, SHFL, SHISAL2A, SHROOM4, SIGLEC1, SIGLEC16, SIPA1L1, SIRPD, SIRPG, SIT1, SKA1, SKA3, SLAMF7, SLAMF8, SLC12A8, SLC25A28, SLC25A42, SLC27A2, SLC28A3, SLC2A5, SLC31A2, SLC35F6, SLC40A1, SLC43A1, SLC43A3, SLC45A3, SLC6A12, SLC7A8, SLC9A9, SLCO4A1, SLFN11, SLPI, SMAD1, SMCHD1, SMCO4, SMIM24, SNX10, SNX27, SNX9, SOBP, SP100, SP110, SP140L, SPAG5, SPATS2L, SPC24, SPC25, SPNS2, SPOCK2, SPTBN1, SPTLC2, SQLE, SQOR, SRC, SRD5A1, SRGAP2, SSB, ST3GAL5, STAB2, STAC3, STAG3, STAT1, STAT2, STIL, STIMATE, STMN1, STOX2, STX11, SUCNR1, SV2A, SVIP, TACSTD2, TAP1, TAP2, TARM1, TATDN3, TBL2, TC2N, TCF19, TCF7, TCF7L2, TCN1, TCN2, TDRD7, TENT4A, TENT5C, TESMIN, TEX22, TFF3, TGM2, TGM3, THBS4, THEM4, THEM5, THSD7A, TICAM1, TICRR, TIGAR, TK1, TLCD3A, TLCD4, TLR1, TLR2, TLR7, TLR8, TMCC2, TMEM106A, TMEM106C, TMEM123, TMEM150B, TMEM182, TMEM204, TMEM268, TMEM272, TMEM44, TMEM52B, TMEM8B, TNFRSF10C, TNFRSF19, TNFRSF25, TNFSF10, TNFSF13B, TNS1, TOP2A, TOR1B, TPMT, TPX2, TRAF1, TRAFD1, TRIM14, TRIM16, TRIM2, TRIM21, TRIM22, TRIM45, TRIM5, TRIP13, TROAP, TRPM6, TSPAN18, TTC21A, TTC8, TTK, TULP2, TYMP, TYMS, UBASH3A, UBE2C, UBE2L6, UBE2Z, UGCG, UGT2B11, UHRF1, UNC45B, UNC93B1, USP18, USP25, USP6NL, VAMP5, VAT1, VRK2, VSIG1, WARS1, WDFY1, WDHD1, WDR54, WDR62, WDR76, WNT7A, WSB1, XAF1, XRN1, YEATS4, ZBP1, ZCCHC2, ZEB1, ZMYND10, ZNF367, ZNF382, ZNF48, ZNF540, ZNF608, ZNF684, ZNF704, ZNF726, ZNF793, ZNF850, ZNF891, ZNFX1, ZNG1B, ZWINT

Column: BLOODA_ADV-2022-008445-mmc1.xlsx-209-Day_0_vs_Day2
Caption: Supplemental File 1
Genes (188): ABCA1, ACP2, ACSL6, ACVR1B, ADAR, AIM2, ANKRD22, APOBEC3A, APOL3, APOL4, APOL6, ATF3, ATF5, AZIN2, BATF2, BLVRA, BRCA2, C17orf67, C1QA, C1QB, C2, C5orf63, CACNA1E, CALHM6, CAMK2D, CARF, CCL2, CD1C, CD38, CD40, CDC45, CDC6, CFB, CHMP5, CLBA1, CLSPN, CMPK2, CREG1, CTSA, CTSL, CUL1, CXCL10, CXCR1, DDX60, DRAM1, DTX3L, E2F1, E2F2, EIF2AK2, EPSTI1, FAM20A, FBXO6, FCGR1A, FCGR3B, FFAR2, FGL2, FITM2, FPR2, FRMD3, GBP1, GBP4, GCH1, GFRA2, GMPR, GNS, GPM6B, GPR84, HERC6, HSPA6, IFI27, IFI30, IFI35, IFI44, IFI44L, IFI6, IFIT2, IFIT3, IFNGR2, IGF2BP3, IGSF6, IL15RA, INCA1, KIAA1958, KIT, KLHDC7B, LAP3, LGALS3BP, LONRF1, LRRC4, LY6E, MARCKS, MASP2, METAP1D, MICU1, MKRN2OS, MRNIP, MTHFD2, MX1, MX2, MYD88, MYO7B, NCAPH2, NEXN, NT5C3A, OAS1, OAS2, OAS3, OASL, OTOF, P2RY13, PAIP2B, PARP12, PARP14, PARP9, PDE4DIP, PDE6C, PEX5L, PGAP1, PHOSPHO2, PLAC8, PLEKHO1, PLXNB1, PML, PROX2, PSMA4, PSME2, PSTPIP2, PTPRO, RGL1, RNF135, RRAS, RUFY4, S1PR2, SAMD4A, SAMD9, SAMD9L, SCARB2, SCML1, SDC3, SEPTIN4, SERPING1, SIGLEC1, SLC13A4, SLC27A5, SLC31A2, SLC35F6, SLC6A12, SMCO4, SNX11, SOWAHD, SP110, SPAG8, SQOR, SRC, ST3GAL5, STAC3, STAT1, STAT2, TAP1, TAS2R4, TAS2R5, TCN2, TET1, TGM2, TLR1, TMEM8B, TNFSF10, TPMT, TRAFD1, TRIM21, TRIM22, TYMP, UBE2L6, USP18, VAMP5, VDR, VPS37C, WARS1, WDFY1, XAF1, ZBP1, ZNF234, ZNF248, ZNF382, ZNF573, ZNF780B, ZNF84, ZNFX1

Column: BLOODA_ADV-2022-008445-mmc1.xlsx-209-Day_2_vs_Day7
Caption: Supplemental File 1
Genes (192): ABCA1, ACP2, ADA2, AIM2, ANKRD22, APOBEC3A, APOL1, APOL3, APOL4, ARL11, ATF3, ATF5, BATF2, BLNK, BLVRA, BST2, C17orf67, C1QA, C1QTNF6, C1orf162, C2, CA14, CALHM6, CAMK2D, CARD6, CCL2, CCRL2, CD300A, CD40, CENPF, CFB, CHMP5, CIMAP1B, CTSL, CUL1, CXCL10, CYSLTR1, DAPP1, DDX60, DHX58, DTX3L, EIF2AK2, ENPP2, EPSTI1, FAM20A, FBXO6, FFAR2, FGL2, FPR2, FRMD3, GBP1, GBP2, GBP4, GBP5, GCH1, GIMAP4, GIMAP6, GNB4, GPBAR1, GPR84, GTF2E1, HERC6, HSPA6, ICAM2, IFI16, IFI27, IFI30, IFI35, IFI44, IFI44L, IFI6, IFIH1, IFIT1, IFIT2, IFIT3, IGF2BP3, IGSF6, IRF2, IRF7, IRF9, JAK2, KCNE3, KDM1B, KIAA1958, KIF20A, KLHDC7B, KMO, LACTB2, LAP3, LGALS3BP, LOXL3, LRRC4, LY6E, LYL1, MARCKS, MASP2, MEFV, MICU1, MKRN2OS, MRPS18C, MS4A4A, MTHFD2, MX1, MX2, MYD88, MYO7B, MYOF, NAGK, NCAPH2, NCF1, NEXN, NMI, NR1H3, NT5C3A, OAS1, OAS2, OAS3, OASL, OTOF, P2RY13, PARP12, PARP14, PARP3, PARP9, PDCD1LG2, PEX5L, PGAP1, PLAC8, PLEKHO1, PLXNB1, PML, PNPO, PSMA4, PSMB9, PSME2, PSTPIP2, PTPRO, RAB10, RAB8A, RGL1, RIPK3, RRAS, RUFY4, SAMD4A, SAMD9, SAMD9L, SCARB2, SCIMP, SCML1, SDC3, SEPTIN4, SERPING1, SHISA4, SIGLEC1, SIRPD, SLC2A6, SLC31A2, SLC6A12, SMCO4, SMPDL3A, SP110, SPATS2L, SQOR, SRC, ST3GAL5, STAC3, STAT1, STAT2, TAP1, TBC1D2, TCF7L2, TCN2, TGM2, TLR7, TLR8, TMEM229B, TMEM8B, TNFSF10, TOR4A, TPMT, TRAFD1, TRIM22, TRIM5, TYMP, UBE2L6, USP18, VAMP5, VDR, WARS1, WDFY1, WSB1, XAF1

Column: BLOODA_ADV-2022-008445-mmc1.xlsx-212-Day_0_vs_Day2
Caption: Supplemental File 1
Genes (403): AANAT, AARS1, ACADM, ACP2, ACRBP, ACSS2, ACVRL1, ADA2, ADGRG3, AFG1L, AFMID, AGPAT1, AGPAT3, AIM2, AKR1A1, ALPL, ANKLE1, ANKRD22, ANXA4, AP1S1, APEH, APOBEC3A, APOBEC3C, APOL1, APOL3, APOL4, APOO, ARHGAP18, ARHGEF11, ARRDC3, ARSB, ASAP2, ATG4C, ATG7, ATOX1, ATP10D, ATP6V0E1, ATP6V1D, AUTS2, BATF3, BCAT2, BLVRA, BLVRB, BORCS5, BRAF, BRD1, BST2, BTN3A3, C10orf105, C19orf38, C1GALT1C1, C1QA, C1QB, C1orf54, C1orf74, C2, CA4, CAPG, CASP1, CASP5, CASS4, CBR1, CCDC154, CCNJL, CD38, CDC45, CDC6, CDCA5, CDK18, CDK5, CEBPD, CEMIP2, CEP41, CEP68, CFB, CHEK2, CHI3L1, CIMAP1B, CKS1B, CLCN3, CLPB, CLSPN, CMTM2, CNDP2, CNOT6L, CNTNAP3, COA3, CORO1B, CPLANE2, CREBL2, CREM, CUL1, CXCL1, CXCL10, CXCL8, CXCL9, CXCR1, CXCR2, CXCR3, CXCR4, CYB5A, CYFIP1, CYP4F3, CYSLTR1, DAPK2, DDIAS, DDX60, DECR1, DEXI, DHX58, DISP1, DNAJC13, DPCD, DPYSL2, DUSP16, DUSP4, DYNC1I2, DYNLL1, EFCAB11, ELL2, EPB41L3, EPSTI1, ETV5, FAM169A, FAM177A1, FANCL, FBXL19, FBXO6, FCGR1A, FCN1, FES, FGD2, FGL2, FIG4, FILIP1L, FKBP4, FLI1, FOS, FZD5, GABARAPL1, GALK2, GAN, GATB, GBGT1, GBP1, GCH1, GLCE, GNPDA1, GNS, GPBAR1, GPM6B, GPR141, GPRIN1, GRN, GSDMD, GUCY1B1, HABP4, HDHD2, HERC6, HIKESHI, HK3, HMBS, HSCB, HSD17B4, HTATIP2, HVCN1, ICAM2, ICMT, IDH1, IFI27, IFI30, IFI35, IFI44L, IFI6, IFTAP, IGF2BP3, IGSF6, IL12RB1, IL1R1, IL1R2, IL21R, IL4I1, IL7R, IP6K1, IRF2, IRF7, JAK2, JPH4, JPT1, JUN, KCNE3, KDM1B, KIAA1958, KIF20B, KLHDC7B, KMO, KY, LAMTOR2, LAP3, LDAH, LGALS3BP, LGALS9, LILRA1, LILRB1, LILRB4, LOXL3, LRIG1, LRP11, LRRC20, LRRCC1, LY6E, MACO1, MCM6, METTL16, MFSD2A, MGAM, MICAL2, MICU1, MME, MMP19, MMP9, MPZL3, MRPL24, MS4A4A, MSS51, MTHFD1, MTHFD2, MUC1, MX2, MYO7B, MYOF, N4BP3, NAGA, NAGK, NCAPD2, NCAPH2, NCF1, NDUFA8, NDUFB5, NEXN, NFE2L3, NMNAT1, NR1H3, NR6A1, NSMCE1, NUDCD1, OAS1, OAS2, OAS3, OBI1, OGDH, OPRL1, PAQR8, PARP10, PARP14, PARP3, PARP9, PCBD1, PDCD1LG2, PDE6D, PHLDB3, PIK3AP1, PIK3IP1, PIM1, PLAAT4, PLAC8, PLCD3, PLK2, PLOD3, PMVK, PNPO, POC1A, POLD1, POLQ, PPP1R16B, PRDX1, PRDX3, PRIMPOL, PRR11, PSMB9, PSME1, PSME2, PSTPIP2, RAB10, RAB33A, RANBP2, RB1CC1, RENBP, RGCC, RGL1, RGS2, RIDA, RILP, RNASEH2A, RNF125, ROMO1, RRAS, RUFY4, S1PR1, SAMD4A, SAMD9L, SAMHD1, SC5D, SDC2, SDC3, SEC14L2, SECTM1, SEMA4G, SEPTIN4, SERPING1, SERPINI1, SESN3, SH2D1A, SHISA4, SIGLEC1, SKI, SLA, SLAMF7, SLAMF8, SLC16A13, SLC25A11, SLC27A4, SLC2A6, SLC31A2, SLC38A1, SLC39A11, SLC40A1, SLC49A3, SLC52A2, SLC6A12, SLC7A1, SLC7A11, SMARCAL1, SMCO4, SMIM14, SMIM30, SNX9, SPAG4, SPATS2L, SPRY1, SPTLC2, SQOR, SRBD1, STAC3, STAT1, STAT2, STYXL1, SULT1B1, TAP1, TBC1D15, TCAIM, TCF7L2, TCN2, TFCP2, TGM2, TGM3, TIMELESS, TIMMDC1, TLR5, TMCC3, TMEM107, TMEM141, TMEM150B, TMEM158, TMPRSS3, TNFSF10, TNFSF13, TNFSF14, TNIK, TRIM5, TRIQK, TRPM6, TSPYL2, TTLL12, TTPAL, TYMP, UBE2L6, UCP2, ULK2, UNKL, USP18, USP36, VAMP5, VCL, WARS1, WBP1L, XAF1, YES1, ZCCHC18, ZDBF2, ZFP30, ZGLP1, ZNF10, ZNF184, ZNF227, ZNF383, ZNF540, ZNF549, ZNF567, ZNF829, ZSCAN22, ZSCAN5A, ZWINT

Column: BLOODA_ADV-2022-008445-mmc1.xlsx-212-Day_0_vs_Day7
Caption: Supplemental File 1
Genes (248): ABCD2, ABHD2, ABI3, ACVR1B, ACYP1, ADGRE3, ADGRG3, AGAP5, AGFG2, AHCTF1, ALKBH1, ALPL, AP5Z1, AQP9, ARL6, ATF3, ATG4C, ATOSB, BACH1, BCOR, BID, BMX, BRD1, BRD4, BTBD8, BTNL8, C17orf67, C5AR1, C5AR2, C5orf63, CA4, CACNA1C, CAMKK1, CARD6, CARF, CCDC47, CCNF, CCRL2, CD300LB, CDC14A, CEACAM3, CEP41, CFAP126, CHD1, CHEK2, CHI3L1, CHST15, CLCN3, CMTM2, CNNM2, CNOT6L, CNTNAP3, CORO7, CPLANE2, CRK, CTDP1, CXCL1, CXCL8, CXCR1, CXCR2, CYB5A, CYP4F3, DENND3, DEXI, DGAT2, DISP1, DNAJB12, DNAJC5, DNASE1, DOK3, DSE, DYNLL1, ELL2, ETV5, FAM177A1, FAM227B, FCGR3B, FFAR2, FILIP1L, FNIP1, FPR2, GALK2, GDF11, GDPD1, GLCCI1, GPR132, GPR174, GPRIN1, GTF2E1, HCAR2, HCAR3, HDHD2, HIVEP1, HMOX1, HSPA6, IFIT2, IFNGR1, IFNGR2, IGIP, IL1B, IL1R2, INCA1, INIP, IP6K1, ITGA5, ITGB1BP2, KCNA6, KCNJ15, KIF20B, KY, KYAT1, LANCL2, LARS1, LDAH, LDLR, LFNG, LIMA1, LMTK1, LRFN3, LRG1, LRRC20, LRRC4, LRRC63, LY9, MACO1, MAEA, MAFB, MANSC1, MGAM, MICAL2, MKS1, MME, MMP25, MMP9, MSS51, MXD1, N4BP3, NACC2, NAMPT, NCKAP5L, NR3C1, NUBP1, NUP98, OBI1, P2RY13, PAIP2B, PAQR8, PDE6D, PDLIM7, PECR, PER2, PEX5L, PI3, PIK3CG, PLA2G12A, PLCD3, PLEKHA2, POLQ, PPP1CB, PPP1R16B, PROX2, PTPRE, RAB8B, RAD52, RANBP2, RANGAP1, RARA, RASSF2, RASSF3, RB1CC1, RCOR1, RELB, RGS2, RIDA, RNF170, RPGRIP1L, RPRD1B, RSKR, RXRA, RYBP, SC5D, SDC2, SEC14L1, SERPINI1, SFXN2, SGK1, SH3BP5L, SKI, SKIL, SLA, SLAMF6, SLC13A4, SLC16A6, SLC45A4, SLC7A1, SLC9A1, SMAD7, SNX9, SP2, SPRED2, SRC, STEAP4, STK38L, TAS2R4, TBC1D15, TBC1D23, TBC1D31, TBL2, TDRKH, TET1, TFEB, TGIF2, THEMIS, THRAP3, TLE3, TLR1, TLR4, TLR8, TMCC3, TMEM182, TMEM260, TMOD2, TNFAIP6, TNFRSF10C, TNFRSF1A, TNFRSF1B, TNFRSF8, TNFSF14, TOLLIP, TOR4A, TPCN2, TRAF3, TRPM6, TXNRD1, UNKL, VDR, VPS37C, ZEB2, ZNF248, ZNF382, ZNF546, ZNF573, ZNF585B, ZNF594, ZNF609, ZNF717, ZNF780B, ZSCAN22

Column: BLOODA_ADV-2022-008445-mmc1.xlsx-212-Day_2_vs_Day7
Caption: Supplemental File 1
Genes (563): ABCD1, ABCD2, ABI3, ABLIM1, ACO2, ACP2, ACSL6, ACTB, ACVR1B, ADA2, ADAP1, ADAP2, ADGRE5, AGPAT2, AGPAT3, AGTRAP, AIF1, AKR1A1, ALAS1, ALDH3B1, ALDOA, ANAPC11, ANKRD22, AP2A1, AP2S1, APOBEC3A, APOBR, APOL1, APOL3, APOL4, AQP9, ARAP1, ARHGAP27, ARHGEF11, ARL11, ARPC1B, ASGR1, ASPHD2, ATF3, ATF5, ATG3, ATOSB, ATOX1, ATP6V0C, ATP6V0D1, ATP6V1A, ATP6V1B2, AZIN2, BACH1, BATF2, BCKDHA, BCKDK, BID, BLVRA, BLVRB, BST2, C10orf105, C19orf38, C1QA, C1QB, C1orf162, C1orf54, C2, C5orf63, CALHM6, CAPG, CARD6, CASP1, CCR1, CCRL2, CD14, CD1D, CD300C, CD300E, CD300LF, CD63, CD68, CD74, CD86, CD96, CDC42EP2, CDC42EP4, CDC50B, CEACAM3, CFB, CFP, CHCHD10, CHMP5, CHST15, CIMAP1B, CISH, CLEC5A, CLIC1, CMPK2, CNDP2, CNP, COA3, CORO1B, COTL1, COX8A, CREG1, CSF1R, CSF2RB, CSK, CST3, CTSA, CTSB, CTSD, CTSH, CTSL, CTSS, CTSZ, CUL1, CX3CR1, CXCL10, CXCL9, CXCR1, CXCR2, CYBA, CYBB, CYFIP1, DDAH2, DDX60, DENND1A, DENND6B, DHX58, DLG4, DNASE1L1, DOCK3, DOK1, DOK3, DPYD, DRAM1, DRAP1, DRC2, DTX3L, DUSP3, DUSP6, DYSF, E2F2, EFHC2, EFHD2, EHD4, EIF2AK2, EMILIN2, EPB41L3, EPN1, EPSTI1, ESRRA, EVI2A, FAM20A, FAM241A, FAM89B, FBP1, FBXO6, FCER1G, FCGR1A, FCGR3B, FCGRT, FCN1, FERMT3, FES, FFAR2, FGD2, FGL2, FGR, FLVCR2, FMNL2, FPR1, FPR2, FTL, FUOM, FZD5, G6PD, GAA, GALK1, GBA1, GBGT1, GBP1, GBP2, GBP4, GCH1, GET3, GGT5, GLA, GLB1, GLRX, GNA15, GNB4, GNS, GPBAR1, GPM6B, GPR84, GRIK1, GRINA, GRN, GSDMD, GSN, GSTO1, HCK, HEATR4, HEATR9, HELZ2, HERC6, HK3, HLA-DMB, HLA-DPA1, HLA-DRA, HMOX1, HSBP1, HSPA6, HYAL2, ICAM1, ICAM2, IDH1, IER5, IFI27, IFI30, IFI35, IFI44, IFI44L, IFI6, IFIT1, IFIT2, IFIT3, IFNGR2, IGF2BP3, IGSF6, IL10RB, IL15, IL15RA, IL18R1, IL1RN, IL27, IRF5, IRF7, IRF9, ISG15, ITGB2, ITPK1, JAK2, KCNE3, KCNJ15, KCNMB1, KDM1B, KIAA0513, KIAA0930, KIAA1958, KIT, KLHDC7B, KREMEN1, KRTCAP3, LACTB, LAMTOR2, LAP3, LDLR, LFNG, LGALS1, LGALS3BP, LGALS9, LHFPL2, LILRA1, LILRA2, LILRB1, LILRB2, LILRB3, LILRB4, LIMK1, LIPA, LMO2, LOXL3, LRG1, LRP2BP, LRRC25, LRRC4, LRRK2, LSM10, LTA4H, LTBR, LY6E, LYL1, LYN, MAFB, MAN2B1, MAP3K11, MAPKAPK3, MARCKS, MARCO, MEFV, MFSD12, MFSD2A, MICU1, MID2, MIER2, MIIP, MNDA, MPEG1, MPND, MPP1, MPZL2, MRPL23, MRPL28, MS4A4A, MSR1, MSRB1, MT2A, MTHFD2, MUC1, MVP, MX1, MX2, MXD3, MYBPC3, MYD88, MYO7B, MYOF, NAB2, NADK, NAGA, NAGK, NAMPT, NAPA, NCAPH2, NCF1, NCF2, NCF4, NCKAP5L, NDUFA8, NDUFB5, NEU1, NEXN, NFAM1, NINJ1, NKIRAS2, NLRC4, NLRP3, NMI, NPC2, NR1H3, NRROS, NUCB1, NUP62, OAF, OAS1, OAS2, OAS3, OASL, OAZ1, OAZ2, OGFR, OSCAR, P2RY13, P2RY6, PACSIN2, PARP12, PARP14, PARP3, PARP9, PCBD1, PCK2, PCMT1, PDCD1LG2, PEMT, PFKFB4, PGD, PIK3AP1, PILRA, PIM1, PIWIL4, PLA2G15, PLAC8, PLAGL2, PLEK, PLEKHO1, PLEKHO2, PLIN3, PLK2, PLSCR1, PLXNB2, PNPO, POLD1, PPARGC1B, PPIF, PPT2, PRAM1, PRDX3, PRELID1, PRKCD, PRMT2IP, PSAP, PSMA4, PSMA6, PSMB10, PSMB3, PSMB9, PSME1, PSME2, PSTPIP2, PTAFR, PTK6, PTPN6, PTX3, PYCARD, QSOX1, RAB10, RAB13, RAB20, RAB24, RAB8A, RARA, RASGRP4, RBBP8, RBM47, RELB, RENBP, RGL1, RGS19, RHOG, RILP, RIN1, RIN2, RNF135, RNH1, RP2, RRAGD, RRAS, RUFY4, RXRA, S100A11, S100A6, SAMD4A, SAMD9L, SCARB2, SCIMP, SCML4, SCPEP1, SDC3, SECTM1, SEMA4A, SEPTIN4, SERPINA1, SERPING1, SH3BP2, SIGLEC1, SIGLEC16, SIGLEC5, SIGLEC9, SIL1, SIRPA, SIRPB1, SIRPD, SLAMF8, SLC15A3, SLC16A3, SLC1A5, SLC25A25, SLC27A3, SLC2A6, SLC31A2, SLC37A2, SLC39A1, SLC39A11, SLC43A3, SLC49A3, SLC6A12, SLC7A7, SLC9A1, SMCO4, SMPDL3A, SNAPC2, SORT1, SPI1, SPSB2, SPTLC2, SQOR, SRC, ST3GAL5, STAC3, STAT1, STAT2, STK40, STX11, STXBP1, STXBP2, SYNGR2, TALDO1, TAP1, TAS2R4, TBC1D2, TBXAS1, TC2N, TCF7L2, TCIRG1, TCN2, TENM1, TFEB, TGM2, THEMIS2, TICAM1, TIMP2, TIPE2, TKT, TLR1, TLR2, TLR4, TLR7, TLR8, TMEM120A, TMEM250, TNF, TNFAIP2, TNFAIP6, TNFRSF12A, TNFRSF14, TNFRSF1A, TNFRSF1B, TNFRSF8, TNFSF10, TNFSF13, TNFSF13B, TOLLIP, TOR1B, TOR4A, TPCN2, TPMT, TRAFD1, TREX1, TRIM22, TRIM46, TRIQK, TSPAN4, TTYH3, TUBA1B, TWF2, TXNDC17, TYMP, TYROBP, UBE2L6, UBTD1, UNC93B1, UQCR10, USP18, VAMP5, VDR, VPS37C, WARS1, WSB1, XAF1, ZBP1, ZBTB7B, ZDHHC12, ZEB1, ZGLP1, ZNF10, ZNF248, ZNF385A, ZNF540, ZNF569, ZNF703, ZNF827, ZNF831, ZNF891, ZYX
